Gene lists read by software from the paper's tables and supplementary files (Rummagene). Names were converted to human gene symbols, whatever the organism studied; row order is not kept.

Genes (86): AOAH APOLD1 AREG ASPM BDH2 BUB1B CCNB1 CDCA7 CDK1 CENPF CKAP2L CKS2 CLSPN COL15A1 CSRP2 CXCL12 DDX39A DMD DSG2 E2F8 EDN2 ERCC6L ERRFI1 ESCO2 ESM1 FBXO5 FUNDC1 GBP5 GLRA2 GTSE1 HAS2 IMMP2L ITGA6 KIF11 KIF4A KNTC1 LFNG LMNB1 LMNB2 LRATD1 MANF MCM3 MCM4 NCAPG NCAPG2 NDC80 NEIL3 NEK2 NPM3 NR4A2 NTS NUAK1 P3H2 PCLAF PDE4B PHLDA1 PIMREG PNP PTGS2 PTPRE RCAN1 RGS16 RPE65 RRM2 SACK1D SERPINE1 SERPINE2 SKA1 SLC8A1 SPDL1 SPP1 SPRY4 SRPX2 STIL SUV39H1 SV2C TACC3 TCF19 TGFBI TMC6 TNC TPX2 TTK UBE2C UHRF1 WNT5A
Column: 13287_2018_1027_MOESM2_ESM.xlsx-Top_FD2ProDiffExp_Genes-gene
Caption: mineralization gene candidates uniquely expressed in deer (Additional file 1: Figure S1; Additional file **2**)  Comparison of Differentially Expressed Genes from Fallow Deer RM and Human Mesenchymal Stem Cells. (XLSX 13100 kb)

Genes (91): ABCG1 ACRV1 ADRA1A ALDH8A1 ANPEP ASPA BCAT1 C5AR2 CAV1 CD36 CD68 CDH13 CDH7 COX7B2 CPZ CRISPLD2 CRYAB CSPG4 CSTB CTSK CYP1B1 CYP2B6 DLX2 DLX5 DPT DUSP1 DUSP10 EFHD2 EYA2 EZR F2RL2 FABP4 FAM13A FKBP5 GDA GLUL GPNMB HERC3 ID1 ID2 IGFBP1 IL18 ITGA5 ITGA6 KCNJ15 KLK7 LRP4 MAOA MEDAG MGLL MID1 MMP1 MMP16 MYH1 MYH2 NAV3 NDRG1 NUDT11 PAH PID1 PLEK2 PLIN2 PLXNC1 PPP1R3C PSAT1 RHOJ RTKN2 S100A10 SAMD9 SCRN3 SELENOP SEMA4D SERPINB5 SERPINE1 SH3BP5 SIGLEC10 SIRPA SLC31A2 SNCAIP SOX5 STXBP6 SUSD4 TIMP4 TMEM182 TNN TSC22D3 TSPAN18 TXNIP UNC5B VASH2 ZFP36L2
Column: 13287_2018_1027_MOESM2_ESM.xlsx-Top_FD2MinDiffExp_Genes-gene

Genes (97): ANKRD1 ANLN ASPM ATOH8 AURKA AURKB BDKRB1 BEX1 BIRC5 BUB1 CCNA2 CCNB1 CDC20 CDC25A CDCA2 CDCA3 CDCA5 CDCA8 CDK1 CDKN3 CENPA CENPF CENPU CEP55 CHRM2 CKAP2L CLSPN CPA4 DEPDC1 DEPDC1B DLGAP5 DTL EDN1 ERCC6L ESCO2 EXO1 FANCD2 FMN1 FOXQ1 GRPR GTSE1 H3C12 HHIP HJURP HMMR IQGAP3 KIF11 KIF14 KIF18A KIF20A KIF23 KIF2C KNL1 LMNB1 LYPD1 MAD2L1 MCM10 MKI67 MND1 MT2A MYCT1 MYOCD MYPN NCAPG NCAPH NDC80 NEFM NEK2 NUF2 NUSAP1 ORC6 PBK PLK4 PODXL POLQ PRC1 PRR11 PTTG1 RGS7 RRM2 SACK1D SERPINB2 SGO1 SHCBP1 SKA1 SKA3 STC1 TCF19 TFPI2 TGM2 TK1 TOP2A TPX2 TRIP13 UBE2C WNK4 XRCC2
Column: 13287_2018_1027_MOESM2_ESM.xlsx-Top_hMSC_Proliferation_Genes-gene

Genes (89): ADAMTSL3 ADGRF4 ADGRG2 ALDH1A1 ALPL ANKFN1 APOB APOD APOE APOL4 AR ATP1B1 CA8 CDH23 CHI3L2 CHRNA9 CMKLR1 CNTNAP2 COMP CORIN CRACDL CRYAB CYP26B1 DBX1 DPT ESYT3 FAM43A FAT3 FGL1 FKBP5 GLDN GMFG GNG2 GPM6B GREM2 GRIN2A HEY1 HOXC13 HP INSC ITGA9 KDR KIAA0040 KLF4 LAMA2 LMO3 MAOA MGP MOB3B MT1X NAV2 NOG ODAM OLAH OLFM1 OR10J1 PAPPA2 PARM1 PDK4 PPP2R2C PRELP PTGER2 PTH1R RASL11B RGCC RORB SAA1 SCIN SELENOP SEMA3E SLC38A4 SLN SMAD9 SORBS1 SOST SPP1 STXBP6 TAC1 TMEM100 TMTC1 TNR TRABD2B TSC22D3 TSPAN15 UNC5B VAV3 VIT WFDC1 ZNF385B
Column: 13287_2018_1027_MOESM2_ESM.xlsx-Top_hMSC_Mineralization_Genes-gene

Paper: PMC6208050
